Paper: PMC9573763
Gene lists read by software from the paper's tables and supplementary files (Rummagene). Names were converted to human gene symbols, whatever the organism studied; row order is not kept.

Column: polymers-14-04088.nxml--Samples
Caption: on the elongation at break, tensile strength, and impact strength of the PLA/PPC/PLA-g-GMA blends. **Table 8**  Effect of grafted monomers on the mechanical properties of PLA/PPC/PLA-g-GMA blends (G0: PLA; G1: PPC; G2: PLA/PPC; G3: PLA/PPC/PLA-g-GMA; G4: PLA/PPC/PLA-g-GMA/St; G5: PLA/PPC/PLA-g-GMA/AMS; G6: PLA/PPC/PLA-g-GMA/EP)G0G1G2G3G4G5G6
Genes (5): BAG6, C6orf47, CLIC1, GPANK1, PRB3
